Paper: PMC12274536
Gene lists read by software from the paper's tables and supplementary files (Rummagene). Names were converted to human gene symbols, whatever the organism studied; row order is not kept.

Column: 41598_2025_Article_9520.nxml-Table_1-Luminex_assay
Genes (9): CD14, IL10, IL22, IL31, IL4, IL5, IL6, LBP, S100A8
